Paper: PMC7490070
Source: Rummagene, which extracts columns of genes from supplementary tables. Genes are given as human symbols even where the study used another organism, and not in the table's order.

Column: copd-15-2135.nxml--Upregulated_DEMs
Caption: hub genes were FBXW7, CUL3, BTRC, ZBTB16, ANAPC13, CDC34, FBXL18, FBXL20, SMURF1, and UBE2V1 (**Table 3**)  Top 10 Hub Genes of the Significantly Upregulated and Downregulated DEMs in the PPI Network Ranked by MCCGene SymbolFBXW7CUL3BTRCZBTB16ANAPC13CDC34FBXL18FBXL20SMURF1UBE2V1
Genes (10): EP300 FOXO1 FOXO3 HSPA8 IGF1 MAPK8 MYC NR3C1 STAT5A VEGFA

Column: copd-15-2135.nxml--Unnamed_2
Genes (10): ANAPC13 BTRC CDC34 CUL3 FBXL18 FBXL20 FBXW7 SMURF1 UBE2V1 ZBTB16
